Paper: PMC11564969
Gene lists read by software from the paper's tables and supplementary files (Rummagene). Names were converted to human gene symbols, whatever the organism studied; row order is not kept.

Column: 41420_2024_Article_2231.nxml-Table_1-Gene_name
Genes (16): AMHR2 LHX1 OSR1 CYP11A1 CYP19A1 FSHR APLN FOXL2 PAX2 APLNR CTPS2 GATA4 GAPDH AMH STS BRD2
